Paper: PMC10313935
Source: Rummagene, which extracts columns of genes from supplementary tables. Genes are given as human symbols even where the study used another organism, and not in the table's order.

Column: Table_1.DOCX-0-Gene
Caption: System (Bio-Rad, CA, United States). Target genes were amplified using specific primers, described in **Supplementary Table 1**  Click here for additional data file
Genes (8): ACVR1C, BMPR1B, ACVR1, ENG, TGFBR1, ACVR1B, ACTB, BMPR1A
